Paper: PMC4023021
Gene lists read by software from the paper's tables and supplementary files (Rummagene). Names were converted to human gene symbols, whatever the organism studied; row order is not kept.

Column: fgene-05-00125.nxml--Nearby_genes
Caption: Table **3**  Top 15 and four other potentially interesting gene hits from VEGAS gene-based analysisNMRK2 (ITGB1BP3)DAPK3NPM3EEF2XRN1CDK7FBXL4ATRFGF8MRPS36CCDC125ATCAYKCNIP2MGEA5LDOC1L*IL1RL2 (75)*IL1B (80)*ILIA (93)*IL1R1 (168)
Genes (10): SLC39A8 MACROD2 XRN1 DAPK3 TXNRD2 PNPLA5 SEMA3E EFCAB6 PDE4B ATCAY

Column: fgene-05-00125.nxml--Gene
Genes (14): ATCAY CDK7 ATR FBXL4 KGD4 KCNIP2 DAPK3 XRN1 FGF8 RTL6 NPM3 CCDC125 EEF2 OGA
